Source: Rummagene, which extracts columns of genes from supplementary tables. Genes are given as human symbols even where the study used another organism, and not in the table's order.

Genes (7): TLR3, IFIT1, IRF9, TLR2, STING1, TLR4, GBP1
Column: microorganisms-08-00235.nxml--Unnamed_0
Caption: were not significantly increased in C. trachomatis-infected synovial cells as compared to uninfected cells (**Table 1**)  Expression of pattern recognition receptors (PRRs) and IFN stimulated genes (ISGs) in human synovial fibroblasts after C. trachomatis infectionTLR2TLR3TLR4cGASSTINGIRF9ISG56GBP1

Paper: PMC7074713
